Paper: PMC5013636 (part 1 of 2)
Gene lists read by software from the paper's tables and supplementary files (Rummagene). Names were converted to human gene symbols, whatever the organism studied; row order is not kept.

Column: ncomms12601-s10.xlsx-miRNA_UP_gene_DOWN-Unnamed_1
Caption: Supplementary Data 9Significant microRNA-mRNA functional pairs
Genes (462): MLXIP FREM1 MYLIP ADCY6 NCALD VEGFC ADAMTS15 CDC14A ARHGAP20 SIK1 MEGF9 EEPD1 SRGAP2 BEND7 SDC3 DENND4C TACC1 SEMA6A IL34 PTGER4 INSIG1 JMJD1C GPM6A FRZB SYNE1 AIF1L FMN1 RIMS1 PLEKHH2 SSH1 HPSE2 FAM13A MAN2A2 CDC42EP2 RALGAPA2 KCTD12 FOSB GLIS2 HMGCS1 PRR16 CORO2B SRL TLN2 SESTD1 TNRC6C ETV1 SLC39A11 RET NCOA1 USP54 CBX4 DLC1 RCAN2 POU2F3 NTRK2 GRAMD4 ISM1 TNS1 EHBP1 RNF150 PPP1R12B NFIB SLC25A4 LRIG1 GLDN CD200R1 PEG10 ADGRD1 ZFHX3 FOXC1 FADS6 CTTNBP2 DBT ZFHX4 SLCO4C1 SPATA13 GK5 BTG2 ZCCHC24 ACER2 ADD3 PDXK FNDC4 KCNJ3 PTCHD1 TMPRSS2 EZH1 RASL12 ARHGEF10 PCDH9 LPIN1 GPC6 LPL PLEKHA6 DAGLA SHC4 RORC IQGAP2 JAZF1 KCNT2 GLUL ITPR2 ACSL1 RBM47 CD200 PLSCR4 ACVRL1 ACADSB PEX3 ATF3 SRGAP1 FBLN5 RELN TMEM100 LDB2 OSBPL6 ALPK3 FGF2 RORA GPD1 SLC8A3 STARD9 PLPP3 LGR4 TGFBR3 TTC28 RASGEF1B HIC1 KIT PPP1R9A ITSN1 KBTBD11 SCARA3 FGD4 BACH2 LEP SEMA3D MSRB3 NR4A3 NCEH1 PAQR3 MTUS1 GAN SH3BP5 PPARG FASN LIPH DUSP16 WDR26 PIK3R1 SLC9A4 PALM2AKAP2 LIFR PKNOX2 SLC31A1 POU6F1 LMTK1 CEBPA UTRN SNTB1 TLCD2 STAB2 PCDH19 SHANK3 DACT1 RTN3 CNN3 PLCB4 SLC4A4 NECAB1 SLC2A12 BICDL1 TANC1 RGMB SASH1 COBL AXL DTNA DAB2 TSHZ3 EGR3 MPDZ SNX29 TMEM135 NFIX APBA1 FZD4 HIVEP3 SLC26A2 TCF7L1 ACTA1 SLC14A1 PDCD4 PTPRT PADI2 KSR1 JPH2 RHBDL3 CGNL1 KLHL29 RERE FA2H ALAD NR3C1 RASD1 SMOC2 ADAMTS10 RETREG1 OSR1 ADGRL3 SEMA3A DKK2 GAS7 CPEB3 FGF7 KLF11 SCUBE3 CRY2 MYOCD PDE3A LRIG3 EGR2 LONRF3 DHCR24 ZBTB4 MOCS1 MITF FAM168A ZBTB20 GPD1L PANK1 KY PRELP SYNPO2 NCOA7 TPPP SYTL4 SLC46A3 SPEG PCDH20 BAIAP2 SLC16A7 EPS8 ZBTB10 NOTCH2 CACNB1 ARHGAP26 DTX4 MFAP3L FAM107B PGAP1 CACNB4 RARA RGS2 NTN1 CAVIN2 SOBP PPM1K ZDHHC9 CDKN1C EEF2K ROR1 KLF9 ARMCX1 FOXO3 SLC60A1 SLC43A1 ACOX1 USP13 ALX4 FARP1 KCNJ16 SRCIN1 GABARAPL1 SYNM LFNG GATA2 SPART HDX RGMA TLCD4 FGF1 AGPAT3 SLC2A4 NEBL PRKAR2B THRSP PPARGC1B TRIM3 DMD TFPI MEOX2 LOXL4 ATG2A LRP4 LHFPL6 CPEB4 GULP1 KALRN ATP1A2 RBPMS2 GRAMD2B ITPKB ATOH8 PDE4D SESN1 CREG1 GNAZ RNF128 PAFAH2 ALCAM CRACR2B SORBS2 TBC1D4 FGD5 CSF1 DUSP1 FBXO32 TRIM2 ZBTB44 MYRIP KCNA1 NFIA MYH10 RHPN2 EGR1 RTN4RL1 FRY UNC80 ST3GAL5 PPARGC1A ANK2 NTRK3 CADM2 PPARA C2CD2 ELOVL6 ADGRA2 PPM1H GHR LATS2 GCNT2 CHAC1 NOS1 SNAI1 PRICKLE2 RAPGEF2 SLC25A25 IDH2 VGLL3 INSR SCN7A CDON ZCCHC2 SVEP1 ESRRG FRMD4A G0S2 ACVR2A NEGR1 RECK CYBRD1 NTF3 GATA6 CXCL12 TMEM164 PTPN14 SECISBP2L LONRF2 ZFPM2 SLC16A2 SPRY1 RRAGD TEF GPRC5C AGAP1 MTSS2 PID1 HMGCR ANKRD33B PHF1 MSX1 SORBS1 ADAMTS19 AK3 NBEA CREB5 DCLK2 ARHGAP24 KLF2 AMOTL2 EDNRB MCF2L ADAMTSL3 FREM2 PTCH2 RNF180 PTPN21 TNFRSF11B SCN4B DPF3 ITPR1 EBF3 GPAM SLC11A2 NOVA1 ADAMTSL1 PLPP1 SNCG ELOVL4 LMOD1 BCAT2 SORT1 PDK4 SV2B ABI3BP SMOC1 KDSR TSC22D3 MYLK SGK1 CFL2 AFF1 PKD1 EFNA3 TBX3 CYP1B1 DLG2 RAPGEFL1 PER2 TACC2 XYLT1 CASZ1 FYCO1 PLP1 INSC GAB2 TIMP3 TMEM25 RGS6 BCL2 TMOD1 CLIC5 ATP2A1 AMOT RBM24 TMTC1 STARD13 FZD7 TFAP2B BTBD9 ST3GAL1 OPHN1 PKDCC TRHDE RBMS3 MAP3K8 PDZD2 PGRMC2 NRXN1 GFPT2 PGRMC1

Column: ncomms12601-s10.xlsx-miRNA_DOWN_gene_UP-Gene
Caption: Supplementary Data 9Significant microRNA-mRNA functional pairs
Genes (95): UCHL5 SLC7A1 LBR AP1S1 ADAMTS6 CDCA8 RRM2 DPH2 HAPLN1 SEMA4B MICALL1 SULF1 ITGA6 PPAT CDC7 CCNE2 EIF4EBP1 SDAD1 TMEM26 SOX12 CD276 CHST2 CASP3 COTL1 PCGF6 SLC1A4 POP1 LRRC40 SLC25A24 LIMK1 RALB S100A8 MDFI ENTPD3 NAA38 WARS1 INTS7 BMPR1B COL5A2 TWF1 TFDP1 E2F7 BNC1 P4HA2 GALNT3 DBF4 CTSC REEP1 FANCF SLC7A11 MYBL2 CALU ENTPD7 FRK SACK1H YWHAZ NIP7 IGF2BP1 DSG3 FKBP3 VSNL1 SERPINE1 TMPO ESPL1 COL4A1 ADAM12 SRPRB SFXN1 COL24A1 ERO1A PDE7A PTGFRN GDNF POLR3G RNF7 TMTC3 DUSP9 GOT2 PITX1 MAPK6 DUSP7 LRRC8D VASH1 HMGA2 NME4 CDC25A SEMA6D ENAH CDK6 DYRK2 NCLN PI4K2B AURKB MBD2 NRIP1

Column: ncomms12601-s2.xlsx-Main_List-Unnamed_1
Caption: Supplementary Data 1Significantly mutated genes
Genes (13): FAM135B USH2A FAT1 KMT2C TP53 FLT1 NEB SPHKAP ABCA13 NOTCH2 NOTCH1 FAT3 NF1

Column: ncomms12601-s2.xlsx-DNV_Sources-Hugo_Symbol; ncomms12601-s2.xlsx-DNV_Sources-COSMIC_Gene
Caption: Supplementary Data 1Significantly mutated genes
Genes (9): NOTCH2 TP53 NOTCH1 NEB SPHKAP KMT2C FAM135B FAT1 USH2A

Column: ncomms12601-s3.xlsx-AK-SCC_gene_signature-Gene
Caption: Supplementary Data 2Differentially-expressed genes in human samples
Genes (96): NCS1 STK16 GABRG3 LAMC2 ZNF697 SLC6A13 TEAD2 ATOSA PRMT8 BRME1 IGF2BP2 SERPINE1 ZFP42 NPTX2 NME4 CST1 SH2D5 PRAME ZYX MMP11 SPRR2B LZTR1 LTBR CACNA1A KLK14 SEZ6L2 PPP4R4 USP3 ZNF280A RGS4 PDLIM7 HEYL PCDHGA1 KRT13 POTEF PTPRN PDE1C SULF1 PRELID3A LAYN P3H2 MAP9 PCDHA11 SCG5 SLCO1B3 SLC16A6 ARTN MCEE INA ADAMTSL5 CENPV NALF2 KRT9 HOXB7 FLRT3 NEFM SGIP1 ALG6 EEF1D SLC4A3 TTYH3 PTPRH TAF6L ITGB6 CCT6B ADGRB2 FILIP1 MAGEA4 PMEPA1 ENPEP PHLDA1 YWHAH MAGEA10 OXCT1 FGF11 MDK EYA4 PVR DBN1 DRC11 IGF2BP3 NRSN2 MSRB2 SLAMF9 ESM1 JPT1 TRIML2 SMTN PTHLH TRIM58 MISP MAPK12 HAPLN1 CACNG8 IGFBP2 GJC1

Column: ncomms12601-s3.xlsx-Diff_expressed_in_2_comp-Groups
Caption: Supplementary Data 2Differentially-expressed genes in human samples
Genes (1955): NRARP CNTNAP1 FABP5 ZNF728 KIF11 ZNHIT2 RGS20 VRK2 KCND1 BRCA2 FAM110C CDKN2B C18orf54 CHEK1 KYNU KRT28 ARHGAP20 RETREG1 RASD1 ENGASE RELN S100A7A UGT8 SORBS1 CPSF3 RANBP1 KIF20B TNMD SIK1 ATIC S100A12 MYLIP ADAM28 CREB5 GPD1L AURKB CKS2 DCLRE1B TEAD2 PLCH2 LURAP1 CGAS AURKA ANXA11 APBA1 GRIN1 HSPB6 ACSL3 GNRHR ITLN1 PARVB ADCY2 MFAP4 CLCA2 ATF5 KRT15 KSR1 PLA2G2A APOBEC3G LGR5 GAL3ST4 POTEF ZG16B DNAJB4 AXL PDZD7 ORC3 WNT3A CASQ2 LRRC26 CCNB2 EIF2S1 C9orf152 SPX VBP1 PSMD14 TLL1 ASPNAT SERPINB4 KRTAP10-6 CIMAP1C TXN KIT ARPC5 LHFPL7 DEK SV2B UBLCP1 GPA33 HDAC1 CDH3 ZNF474 NFIL3 SSBP2 SH3GL3 GPSM2 P2RY2 MUC6 FIRRM RRAGD SLC38A9 PAICS TROAP PDLIM3 HMGA2 CMBL ACTG2 C11orf96 NECAB1 NDEL1 ZCCHC9 SLC6A11 POLR3G DUSP14 AKAP12 EFHD1 NTPCR GLRB EFEMP1 ANKEF1 MYLK KIAA0040 KRT6B ISG15 RIMS3 DENND1B LAT2 GLIPR1L2 ERCC6L ATOH8 ANKRD33B KRT3 IDO2 BUB3 CLEC3A DEPP1 TLR10 PPAT KRTAP13-2 RALGDS TACR2 LRAT FAM131A GDF5 GIMAP1 MIDN PKHD1L1 FABP9 STAB2 MTSS2 ENAM PLK4 PPP1CA SH2D5 KRT13 SPRR1A SAA2 HSD17B13 CLEC4C KRTAP8-1 RBIS MAP3K8 CD22 SCG3 OASL SLC6A13 CFD FBRSL1 CCDC85A KRT83 ZNF780A TMEM25 OSR1 GAPT FGFRL1 HIVEP3 GGN NEFM CYB5R4 RGS9BP GRB14 RUSC2 PCSK5 LGI1 TPPP ARID5B H2AC16 KRT82 CNTN3 KLRC1 PARD3B PGR PRELID3B RASGEF1C SOBP HSPD1 LMCD1 SOX5 PRDX4 KRTAP5-11 C14orf180 HDAC5 FANCB ARHGEF10 HRK KCNK5 MYBPC1 GINS3 RHOJ SERPING1 TMEM213 CKAP2L CRACR2B STN1 ALG3 MISP SACK1A MAFF CCDC160 CALM1 KRTAP5-10 ADAMTS10 UBE2C TASL PDE2A TMEM273 AQP4 CSDC2 VRK1 MEGF6 NRXN3 PGBD5 LRFN5 CPED1 ZNF33B SLC38A5 AFMID PLEKHH3 MTUS1 NRSN2 RGS6 PLEKHH2 KRTAP5-4 TCL1A PLCB4 ZFPM2 SEC14L3 CDT1 CFAP57 LTBR TAMALIN GALNT16 TIGIT INMT KRTAP26-1 SCGB2A1 APOBEC4 ISM1 PIRT ACOT2 RCN2 STARD9 AIMP2 LGI4 KNL1 SBSPON NTF3 C3 CLSPN ITPR1 EPSTI1 ITGB6 TTC29 PRKCE SCHIP1 WWC1 ITIH5 DPP4 HAUS1 SEMA3A SGCZ IDO1 ZMPSTE24 CLGN TBX15 CCDC150 TMEM8B OAS2 SAMD9 LTBP4 LOXL4 WNT9B BATF2 STRIP2 PDLIM7 DLL1 CNKSR2 EBNA1BP2 SLCO1B3 KRTAP12-2 ARHGAP26 GARNL3 IGF2BP3 CMAS DYNLL1 S100A2 CCL2 SLC16A9 KRT32 ZSCAN12 ADIPOQ SEZ6L2 DCLK2 TNS1 GPRIN1 WDCP DIAPH3 BAG1 SPATA33 TCF24 PLAC9 C19orf33 RNASEH2A ADGRV1 ATP6V1B1 CATSPERE PRR15L ORAI2 CLDN10 COL25A1 CDC45 PPP1R12B POT1 FANCD2 TOB2 MLPH MCF2L NME4 ABCA9 CCT6A MAP10 PSMG1 ABCG4 PARP9 SSTR1 PLPP1 SELL MKNK2 PTPRT DSCAML1 PXDC1 ARSL HEPHL1 PPP4R4 CTNNA3 FCGRT ASPA FCGBP C1orf115 SSR4 EPB41L2 MTBP PRSS27 KCTD21 BUB1B RMI2 MAGEA4 RANBP3L TTLL3 MND1 STARD8 KCNE1 TIMP3 SASH3 TMPRSS2 ADAMTS1 HRNR ERP27 CHMP1B TMEM156 PIK3CD FXYD5 TSPAN8 TSPYL6 KIF23 RAD54B CALHM6 PTGER4 MELK LYSMD2 DNM1 POLQ EPB41L1 KRTAP4-6 KRT74 ASPM MAMDC4 CASP1 KRT19 GRM1 CLDN11 IL19 ACSM5 CA1 CDKN2A FLACC1 MYO15B PRDX1 KRTAP29-1 KRT31 CENPN GKN2 ADAMTS9 CLEC3B ETV1 DNAAF2 RHOB KRT35 SHC4 PLBD1 OIP5 PIN4 RHOU OXGR1 MCTS1 RAD51AP2 LMOD1 SAMD15 GRM7 HSF5 LDLRAD2 IL6 LAIR2 CXCR3 GLI2 SACS KRT71 ARHGAP42 TESC ALG5 RBPMS LMNB1 CACHD1 PMP2 IFIT3 GSE1 TIMP4 PTGIS NR1D1 TFDP1 XYLT1 PYROXD2 RFC3 NLRP7 CDC42EP2 LDB2 TMEM69 PLA2G5 SLC60A1 SLC25A4 BFSP1 CCDC80 ELANE ZBED11 DNA2 SPDEF UBE3D PROX1 MAP6 TTC24 GSTA1 PLAAT3 MAGI1 AGAP1 GPR50 DCAF17 PTX3 FZD7 CNTF PLD4 NPY5R SLC29A1 NPTXR DDIAS CXCL6 GREB1L TBC1D31 NR4A1 SERTM1 MEIS2 IFNLR1 KIF4A H2AC12 H6PD FES LIFR PHYH FAM234B CCDC88C FTSJ1 CAP1 S100A7 ZNF185 GABRB3 NATD1 TLE6 TJP3 PRF1 KCNK15 CDCA2 MAPT SULF1 SPINK6 AJAP1 GJC1 NINJ1 CENPI CDC25A LIMD2 CLDN19 KRTAP17-1 RELL2 MYO7B CFAP54 PIGW H3C3 KLK8 CLDN5 SCGB2A2 CDCA5 AMOT MYOC RHPN2 METTL4 CSRP1 CD79A EFCC1 TGFBR3 LATS2 SSBP4 ZSCAN32 NDC80 CXCL9 TRIML2 METTL13 ZCCHC2 ZNF331 SGK1 RNASE6 FGFBP2 H2AC13 ORC5 TTC6 HAUS8 GTF2H3 HEPACAM PTPRH PAK3 PRDM16 RNF19A PPP1R1B PLA2G6 CSTF2 MYOM2 SLC26A2 PPP1R1A GEMIN6 CRY2 GGCT XRCC4 TGDS FBLN5 ZKSCAN4 KRT6C TECRL ANKS1B NBEA ELOB NIBAN3 CXCL5 GBP5 FAHD2B TOM1L2 SPART BAX LENG8 SPINK4 TDO2 DUSP1 PTPRS WSCD1 CASP9 NKG7 NRG3 RABIF NCALD LBR ADAMTS4 LMTK1 MRPS21 ERH BCL6 ORC6 CCN2 LBX2 SLC4A8 CADM2 TIMELESS CSRNP1 LYZ KCNJ16 RAB3B KRTAP11-1 EEF1A1 FRY ATAD3A KBTBD8 NCAPG ADGRD2 USP45 H3C4 ZSCAN20 KLF6 DNAJC9 TAGLN NALF2 SOX13 PDCD2 SPRR1B ZBTB10 TCHH SOX9 LTBP2 SPARCL1 RACGAP1 IRAK1 PRICKLE2 MMP11 BCL7A S100A3 SNX10 FSD2 CIAO2A RNF152 CXCL10 ESPL1 ARHGEF38 DGKG GZMA PLEKHF2 SPATA24 PTHLH CRYGS CCDC167 TXNDC8 CDX2 G6PC2 TLR7 KRT34 ZBP1 ARL11 ADORA1 H1-3 PODN CFAP69 MYOM1 PCDHGA2 SLC12A3 RAPGEF5 PADI3 UBQLNL DYRK2 LRRTM2 EPN2 GPR12 NUDT15 BEND7 CCDC51 SGCA CD2 PDCD2L GSTP1 INTS8 NPTX2 ABL1 FHL5 CMTR2 SRMS SERHL2 SERPINE1 SNRK RNF122 TLR9 THRA GABRA3 PYGM GATA1 CCSER1 DUS2 FHL1 MEAK7 KANK2 ADD3 MAMLD1 SNED1 SRL FOXO3 GTF3C6 EYA4 HENMT1 OXER1 NETO2 GCNT2 AQP7 DEPDC1B IL11RA KRTAP16-1 GSTM2 KCNQ4 IGDCC4 PKD1 STK32A PRKCQ ACAD11 IRX2 CLDN17 RABGGTA TRAPPC13 SMAD7 SAXO4 TACC3 NRXN1 EPPK1 GPC1 VAX1 SP110 APOA2 C6 ZFP36L2 VEGFD MUC7 TIMCC CAVIN2 RPS6KA4 MRPS23 SPRR3 CHRDL1 GPR180 TREH ARHGAP6 LRRC8D KCNJ3 NTN5 SREBF1 GTPBP1 CXCL11 NAT1 STK39 CNFN CCNE1 ANP32E PIF1 EIF1 CERKL THBS1 KLF9 CLIC6 MCM3 SMC4 SPRY1 ROPN1 LSS DYNC2I2 DLC1 FGF7 AQP5 APOD MPZ GLIS2 MMRN1 ACTA1 NIP7 FGF2 RBP1 SMOC2 RADIL NT5DC3 PER2 SEMA3G GINS4 GZMH LRRC75A HOXB7 DSG3 ATF7 TTLL10 PCLAF CFAP20DC MPZL2 CENPK MAT2A CD244 C11orf87 ZFP69B CCN1 ODF2L ARTN NFIC PLAC8 PRKDC TOPBP1 ITGA7 SCARA5 ZFP69 CPAMD8 BST2 ZBTB20 KRTAP5-8 MYOCD CD300LG PPP1R9A TIPARP TGM6 HES1 SLC27A1 SASS6 PHF10 SCNM1 RASL12 CIMIP2A PRKN ID4 FADS3 KIF14 SPTBN1 STMN1 CEMIP2 MSRB3 HTR4 TMEM209 ADAM33 FAM25A METTL18 GPR174 ENTREP1 MDK SIRPG ZNF280A CYRIB PERP PHEX BUB1 SLIT2 SYT14 WFDC12 PLSCR4 PDZRN4 RAPGEF2 PSMD1 CCND1 EIF5A2 ZFP36L1 ANXA2R RASD2 STIL SSC5D LYVE1 QRFP SCGB1D2 TOP2A ANK2 MTURN NGFR C12orf75 FASTKD3 FZD1 ALKAL2 FGF1 OR13J1 XKR4 SELPLG POLE3 JPT1 TTC22 ACTA2 THAP5 CDKN3 COA7 ERC2 WWTR1 PLEKHA4 MSX1 PPP1R3B NDC1 ADRA1A EMID1 DMD GALT LIN9 EPHA7 ZNF385D PCNA FREM1 MMP13 ZNF423 GPAM ARHGAP11A EPRS1 MEI1 CST1 CD34 MAP9 APOLD1 SGIP1 H2BC11 PCDH10 SHANK2 FAM3B FGD5 SMC6 EXOSC8 TSPEAR FGF11 NUSAP1 GBP4 JAZF1 IRX1 TOX3 DMP1 F5 MPV17L SLC14A1 PPP2R2C LRR1 TCHHL1 PLXNA4 C12orf42 MAP1B KLHL6 NUF2 TTC4 RNF144B KRTAP20-2 H2AX RBM24 FANCI DUSP8 CYP4A11 CENPM UCHL3 PMAIP1 LIMS2 MITD1 LPAR1 ERCC4 MEF2D TESK1 RCAN2 PDE4D GRIK3 TUBB3 S100A11 MCM2 PIMREG SLC35B3 PRMT5 RGS2 ZBTB21 RBL1 KLRC2 TTC39A SLC2A4 PLCE1 SLC1A4 ELAPOR1 CARD16 PARPBP CPT1A FSCN1 WFDC13 TMA16 MMP19 PLIN4 TMPRSS11D STUM DDX60L CPEB3 RECK TGM1 STAC2 KRTAP19-3 ZCCHC24 SPINT4 PRPSAP2 USP36 MCM10 ADGRF1 WNT5A CDK5R1 CMPK2 HMGCR SOX8 PPP1R8 KRT6A SIK2 LMNA ITSN1 PACSIN2 SFRP1 DPH1 GPX2 SORBS3 TMEM79 DNMT3B SLC35F1 KRT81 MAP3K9 SLCO6A1 ABHD16B KRTAP13-1 NHSL3 RNF113B ACSF2 EXTL1 SYK SH3RF1 PFN4 ABHD14B OPHN1 SKOR1 YBX3 HJURP CEP68 TLN2 PAQR5 MYH3 RCBTB2 FOXA1 DSPP XIRP2 KRT26 XPOT SLC26A7 FAM162A CGA UAP1 FANCF SLAMF6 MYBL2 LTBP3 FBLN1 H2BC3 PHTF2 MYO5C NTN4 CHRM1 PLIN1 LMF1 SVOPL PRMT6 ATP1B3 CCT3 HMBS CDH19 PPP1R15A ASF1B CFAP91 MPHOSPH9 SORCS1 FBXL6 CD3G POLD1 ZDHHC18 LONRF3 VSIG1 EBF1 GEN1 SLAMF7 BMAL2 KIF15 PCDHGA1 FRZB PKDCC SLC4A1 ST8SIA4 UNC13D PSMA5 PARP14 RAD51AP1 NRG2 MAPK4 MYL9 ISYNA1 SLC47A2 RPTN PALM2AKAP2 FBXO5 KLRC4 GHR LRRC4C MUCL1 SFXN3 PCGF6 KRTAP4-1 DSC2 AIF1L RHEBL1 CD200R1L KRTAP12-3 MRPS10 RNASE7 FKBP3 INTS7 BLID ERBB4 CCM2 IGFBP2 WDHD1 ST3GAL5 PLCXD3 SLC16A1 IQCJ-SCHIP1 EXO1 ZNF683 DERL3 TFAP4 CORO2B TMEM100 ZYG11A PPTC7 GFRA3 GNGT1 TMEM47 ADCY5 JMJD1C PER1 TSEN34 HPDL COL20A1 AQP11 DUOXA1 MAD2L1 ATP2A1 GPC4 MYH11 NPR1 HMCN2 DISP2 DDAH1 SEMA6A PEG10 FOXQ1 ATP1B2 ABI3BP CFAP141 IQCJ TNFAIP2 RTL1 PIGR RPP25 FOXI1 TXNDC9 DKC1 HSPA8 SIDT2 IFNG SACK1D HBA1 SYNE1 PSMG3 AQP3 GIMAP4 TWF1 ARPC1A TMEM54 ZNF518B FGF10 NEIL3 RXYLT1 ACTBL2 RAC2 ZNF677 SLC27A6 LAMC2 ACTL6A NR3C2 LGALS12 MVD SLC13A2 DES RUNX1 CDIN1 FMO5 NTRK2 CLMN BPGM FGD3 PAMR1 DLG2 TMPRSS11A SUSD5 INA NFIB NRK NOSTRIN PGAM5 PRMT9 LCTL KLRK1 IQCN ZFP42 GINS2 LCE3E RGN ENOX2 ADAMTSL1 MPDZ PADI2 SLITRK4 ARHGAP23 ADGRG5 SRPRB GATA2 SPRED2 MRPL47 TSPAN4 GCNT3 GFAP ABI3 NAA38 SNX32 CENPE HPS6 OR1J1 CENPH GFRA1 SLC12A2 CDK1 EIF4EBP1 SLC4A3 ITPRID1 C12orf56 PPIL1 SMIM15 DLL4 NCAPH SNPH CD19 CPSF2 MATN4 MCF2L2 VSNL1 HYPK GYG2 FOSL2 SPRY2 RFC4 CCDC148 NTRK3 TNS2 ZC3H8 KLRD1 PHLPP1 GABRP CEACAM5 FUT3 MPPED2 PDK4 AMOTL2 MMADHC RTN4IP1 SOX10 SLC51B HPSE2 KRT85 ZNF609 GTPBP10 BLM DIO3 ERBB2 OLFML1 SVEP1 SLC34A2 HEMGN JAKMIP2 TLE1 NOL8 FBXO45 ECT2 TDP1 SCARB1 C4BPB HTR7 GEMIN2 TMEM14A S100A16 SLC6A15 EPHA6 RASAL3 ADAMDEC1 SPATA6 H3C11 MRTO4 SPHKAP PRELID3A COMMD8 RPP40 GINS1 SDHAF3 TMEM117 ARHGAP10 FAM217B TTK MRAS MEDAG IL21R F2RL3 AKR1B15 AUNIP GBP6 AKR1B10 DSCC1 MROH7 YWHAH VGLL3 FGFR1 KRT38 ANKRD31 DBF4 FAM149A COQ2 S100A9 IGSF5 KCNMB3 PCDHA11 LAD1 EMX2 DAGLA IFT25 INHBB CYP4X1 PARVA UNC80 TFPI SHANK3 DUSP2 EGR1 KRT77 GLO1 DLGAP5 SKA3 EPO SLC2A3 PYCARD TLE2 RRP36 GPR17 WNT3 RNF150 PBK FGF18 ABCB10 INSR H2BC9 PHYHIP ZNF608 ACOXL C4orf46 MCM5 SLC8A3 BCAS4 JUND TACC2 EPHX1 KRT86 CFTR TMOD1 SPEG BIRC5 FLT1 PCDH9 PI3 SP140L GCSAM ZFP36 NUP37 CHAC2 SLN PDE11A HSD3B2 BNC2 RPL21 H2BC14 CD52 RERGL HBB PLCB3 SUSD2 EGFL7 CCT5 DLG4 PDK3 PGM2 EPS8 WDR53 SFRP4 LSM5 PLK1 MSRB2 CNGB1 OCIAD2 CCNA2 NCOR2 FMO2 FGF13 PTCRA ARC PRKAR2B PACSIN1 SERPINA5 DNER CA8 KIF26A KRTAP5-5 CRACR2A MARCO COPS6 FCRL3 GYPC PALM KCNE4 JAKMIP3 SANBR RHEB NAP1L5 TMX1 AQP2 ROPN1B RRM2 CENPL DTHD1 SLC25A25 ANGPTL5 ADCY8 DEPDC1 PI4K2B COG2 ABCA6 BNC1 DPPA4 SOX17 KLHL29 F8 C2orf72 SNRNP40 KCNK10 RAN OR1B1 GNAZ CFH CXCL2 ABCA8 HAPLN1 PCP4 DMRTA1 CENPW CENPV PIWIL2 LDLR TCF7L1 CCNL1 RDH16 SLC7A11 MT1M ECHDC3 ZXDB RTN4RL1 ITIH3 FOXI2 SGO2 PRMT3 ATP1A2 FN3K PIP5K1B GAB2 ZNF813 ACVRL1 CNTN4 CNBP SRPX ARFGEF3 GIN1 SLITRK3 B3GALT5 R3HCC1L AOC3 CEACAM21 C11orf16 TGIF1 DGKB PCDH20 NDUFAF6 PIGM CD55 PLAAT5 CACNA1A SLC12A7 SSX2IP LETM2 KRTAP24-1 PLPP3 TAF4B JUNB RAET1G KRT33A MFNG SH3BP5L TMPO BRD1 KRTAP4-4 IFNE FAM110D CIDEC CA3 RGMA PCDHGA3 ANGPTL7 SERPINB13 BMX TCN1 SKA1 RBM41 KRTAP9-9 NABP2 SLC30A6 AGTR1 SAV1 H2BC17 CSTA ANXA10 AIM2 SNX20 ADCYAP1 CBLN2 CAB39L DIRAS3 GADD45B MZT1 C3orf52 SMARCD3 ORC1 NOSIP SMTNL2 CLEC1B CLU GLMN CSN1S1 GJB6 S100A8 SRGAP2 LRP5 TMEM260 GNE LPXN MYORG SSRP1 LYPLA1 PCK1 PTPRD GIPC1 STAT1 IRS2 COX7A1 KRT25 ITPRIP DTD2 DCX LRRC10B TCAF2 TSEN15 FHOD3 TRPV4 TSHR CACNG8 CTIF ERI2 TRARG1 CABLES1 RAI2 ZSCAN31 PIM3 SCN1A NCMAP CEP55 REL MFSD2B ADAMTSL5 TMTC1 SYNM FAM111B ISLR SH3BP5 KLF11 CLSTN2 HDIP1 SKA2 ZBED2 FAM222A CAD LPL FGF9 GABARAPL1 ESM1 FOXN4 IRF2BP2 GFI1 JKAMP DUSP12 CNR2 PZP ANO2 SRGAP1 ATP13A5 ADCY6 MNT YIPF1 MYO16 KRTAP19-5 SCGB3A1 SPRR2A NALCN CCL4 WFDC10B SASH1 UGT3A2 P3H2 ZNF43 PTGDR BORA MIDEAS SNCG EOMES HYDIN GARIN6 TRIM58 NHSL2 CLCA4 KRTAP10-12 CASP8 DNALI1 POU2AF1 SESTD1 ADH1B NR4A3 PGM5 DNAAF10 PTPN7 CENPA CDH20 SMAD3 NUDCD2 LCE3D LMX1B NFIX SHISAL2A E2F7 LEMD1 IL24 ABCC6 CDC6 VIT ERICH3 GPR15LG PID1 CDH26 ZNF536 CELA2B GZMK CD38 RBM45 FZD4 OSTC MAPK12 TDRD10 DHFR KRTAP19-1 ZWINT GPRC5C HASPIN CCNB1 NACAD RNF180 UCHL5 UBE2T MAP1A TSPYL2 C7orf57 CBX2 FNDC4 HDGF LMTK3 PIK3R3 NLGN1 DCD UNC13C VSIG8 PRAME NMI MON1A ZNF180 ZNF697 ZWILCH ITGA4 GJB2 EIF2AK3 RAB10 CDCA4 ACACB RNF112 KCNN4 RPL39L RTL5 PPP1R14A CLCNKA CH25H CP SAC3D1 RGS4 ANAPC7 LILRA4 ATP13A2 DPH2 MELTF TRIM8 ADGRD1 PALB2 NFIA C10orf90 GABRA2 H2AC14 RGS16 PRMT8 KHDC1L KCNT2 POC1A LMNB2 GORAB ENO1 TIPRL CLEC4F MGP ACRV1 KIF2C HSPB7 PVR ESRRG H2AC11 C7 INSIG1 IL12RB2 FCRLA CNN1 PLN RHCG SLC15A4 SORBS2 H3C12 AMMECR1 SNAP25 GIMAP7 SOCS3 LRATD1 INSYN2A SYNPO2 PTPRN ADH7 DLGAP2 MKKS MCM7 FLRT3 PRLR RPA3 VPS37B LEPR IKZF3 TCF7L2 CYBRD1 TBX18 JAK3 FAM180B PMCH MRGPRF BOC FOXN2 CNTNAP2 DSG4 RAB29 MYLK3 SAMD3 EDARADD BRMS1 PPARGC1A PDE4A PLCZ1 EAF2 SHROOM3 SNX25 KCNA6 VPS29 NCOA7 RIMS1 RBP4 PTTG1 LAYN ZNF556 DLG5 GZMB HAUS2 NR4A2 BCL2L10 FSIP1 ZMIZ1 PRELP UPP2 GLRX3 PHLDB1 KRT16 KY MAGEA10 LSM4 C14orf119 KDM6B APOBEC3B LAX1 PAX5 NEDD9 WFDC3 COTL1 NTSR2 GRIA2 CBLL2 TRIP13 VTCN1 KDM4B METAP1 HAS2 DRC11 KCNA5 PLEKHA6 GSTM5 SULT1C4 PDZRN3 SERPINB3 S100A14 CENPO ALG1 CEBPD XRCC2 CDO1 TNRC6C ABCA10 LAMP5 TPX2 DCLK1 SELENBP1 GGH PDE9A SCG5 PNPT1 DEPTOR LRP1 XPNPEP2 EIF4A1 SACK1E RBPMS2 PTP4A1 NEK2 NXT2 SAMD9L KRT27 CDHR5 TACC1 FOS PSMB10 SCN7A MUC5B BHLHE40 RNASEH2B GYG1 CIP2A PHF2 PRSS3 OAZ3 PPM1H BMP2K RBM44 SMCO2 SLCO5A1 CCDC142 NPY1R SOD3 BTG2 LVRN SCN4B AR SLC22A10 KLK5 WTIP TPM1 PROM1 DENND2A GNPNAT1 BMP5 RGS7BP ARHGAP11B RBFOX2 FCMR RHOBTB3 ICA1 CYP4B1 SLPI CREG2 KLK9 MKI67 STK40 NAA20 CENPF PIP CHD1 LRRC20 CCL5 TSPAN1 MITF NCDN H3C7 ACY3 CAPG ACADL RESF1 PKMYT1 CGNL1 SLC25A24 FBXO38 RUVBL2 SMC2 TMEM65 CALHM4 RNF34 SLC28A3 CCBE1 TNFRSF21 POP4 ATF3 RFC5 GRPEL2

Column: ncomms12601-s5.xlsx-ETS2-Groups
Caption: Supplementary Data 4GSEA results in transcription factor (TRANSFAC) analysis
Genes (138): KCNQ5 NDRG4 CARD6 CNPY2 HAPLN1 YARS1 DPPA4 RALB PTPN6 TUBA1B E2F5 CAP1 MCTS1 CALR SASH3 GATA4 LSR TFEC CDCP1 SOX30 LTBR CNTF S100A9 NKAIN1 AIG1 CCDC51 PRF1 C1QTNF6 RGS3 YIF1A IL24 PRKACB RGS14 SLPI PTK7 CMAS FAM110A ACTB CXCR3 PDCD10 SLC17A9 GAPT M6PR KLRC2 HOXB6 ABCC10 FZD6 PTPN7 SEC61A1 ATP13A2 CLSPN TAGLN2 TXNDC17 SLC35C1 YWHAH KLRC1 CACNG2 PSME2 CD19 PDAP1 GFI1 SH3BP5L MMP9 CD101 FXYD5 HM13 ZNF572 RUVBL1 RAB10 SHC1 CCNJL TMEM69 GCNT3 MCU ARPC5L PUS7L SLC2A9 PRR5L FIBP PIK3CD MFAP2 RIMS2 RPS6KA4 DLL3 WNT7A JAK3 RUNDC3A KDELR3 E2F3 TMEM209 MMP3 TCF15 SNX20 MAP7D1 CTSW GDNF TBL1XR1 CX3CR1 CIAO2A SHISA5 RHEBL1 AQP3 CDC37 DPP3 ADGRF1 ZNF205 LAYN ADAM10 TREML1 BUB1B CD79A GJB6 HRH4 KLRC4 RIN1 ALKBH6 IGF2BP1 SH2D2A RHOD SLC13A5 LIMD2 NXPH1 SCN8A AMD1 ITGB1 FBLIM1 ACY3 ACTR2 ARPC2 PTPRN CAB39 PLEC CCDC88A PHEX SERINC2 CASP8 CLEC1B B4GALNT1
